Gene lists read by software from the paper's tables and supplementary files (Rummagene). Names were converted to human gene symbols, whatever the organism studied; row order is not kept.

Genes (131): DNAJB11, TXNDC5, PTK7, SDCBP, CLINT1, CAD, HCFC1, NUCB2, ARHGAP1, PAK2, SRSF1, PLOD1, PARP1, TFRC, MTDH, ITGA3, SMC1A, GLG1, UGGT1, TJP1, PTPN1, LRRC59, BPNT1, TARS1, EIF2S2, SWAP70, MRC2, RPL4, TNC, MANF, UNC45A, VPS35, OAT, COPB1, MYO1B, DNAJC3, MYH10, GFPT1, P4HA1, EHD1, SEC23A, UPF1, RRBP1, RCC1, SF3B3, SRSF9, RECQL, COPB2, SRP72, COPA, MYOF, PPIL1, RPS27, PSMB9, S100A13, HDLBP, PFDN2, RPL5, IGF2R, PRKDC, LARS1, SUMF2, EIF3L, SNX2, PALLD, UBE2I, CNPY2, TPR, PPP1R12A, TPP2, ZC3HAV1, PRPF8, PNPT1, LAMC2, SEC23B, EIF2AK2, SMC3, HNRNPUL1, SF3B1, EFTUD2, PACSIN2, LTBP2, KLC1, ARPC1B, HYOU1, STAT1, COPE, NPLOC4, APEX1, COLGALT1, GART, SQOR, SRRT, GCN1, ATXN10, NPC2, ERAP1, TES, RANBP2, MYDGF, THYN1, PRDX4, GOLGA3, EVL, COPG1, EML4, SEC24C, GOLGB1, LGALS3BP, SDF2L1, P3H1, THBS2, SEC13, MACF1, COTL1, MAT2B, TFG, ADAR, RAD50, GALNT2, CKAP5, ACBD3, AARS1, CARS1, XPO1, SNRNP200, MX1, LMAN2, AP2A2, LMAN1, LRP1
Column: 12014_2022_9341_MOESM7_ESM.xlsx-Additional_file_7_Table_S6-Additional_file_7_Table_S6; 12014_2022_9341_MOESM7_ESM.xlsx-Additional_file_7_Table_S6-Unnamed_2; 12014_2022_9341_MOESM8_ESM.xlsx-Additional_file_8_Table_S7-Additional_file_8_Table_S7
Caption: A total of 44**7**  Additional file 7: Table S6. Overlap analysis of these robustly identified secretome proteins with the differential OSCC tissue proteins revealed 132 promising OSCC proteins as candidate non-invasive markers. Underscoring their value as potential OSCC marker, 131 proteins were also cancer-associated in the large-scale proteomics analysis of OSCC tissue recently reported by Huang et al. [7]

Genes (130): PPP1R12A, UPF1, LTBP2, LARS1, GLG1, SEC24C, LAMC2, ARHGAP1, ATXN10, SRSF1, SQOR, CARS1, CAD, TFG, ITGA3, EIF2S2, UNC45A, EIF2AK2, LMAN1, RECQL, OAT, LRRC59, S100A13, TPR, MANF, COPA, CLINT1, GART, TES, PALLD, TFRC, NUCB2, COPB2, MX1, ADAR, RRBP1, UGGT1, MACF1, GALNT2, COPG1, PACSIN2, CKAP5, SNRNP200, SMC3, NPC2, RCC1, P4HA1, MYDGF, PTK7, TJP1, EFTUD2, PPIL1, EML4, SUMF2, RPL4, RAD50, MRC2, TPP2, PNPT1, LRP1, DNAJB11, MAT2B, LGALS3BP, THBS2, GCN1, SWAP70, PTPN1, HCFC1, TXNDC5, EVL, UBE2I, NPLOC4, AARS1, KLC1, APEX1, THYN1, ZC3HAV1, ARPC1B, PAK2, ACBD3, EHD1, XPO1, COLGALT1, PARP1, P3H1, MTDH, SEC23A, VPS35, PLOD1, TNC, COPE, SMC1A, BPNT1, HDLBP, COPB1, SEC23B, GFPT1, PFDN2, SDCBP, EIF3L, STAT1, LMAN2, GOLGB1, RPL5, HYOU1, TARS1, SEC13, HNRNPUL1, PRDX4, SNX2, GOLGA3, SRSF9, PRPF8, SRRT, RANBP2, SF3B3, RPS27, SF3B1, IGF2R, CNPY2, PRKDC, ERAP1, COTL1, MYH10, PSMB9, SDF2L1, AP2A2, SRP72, MYOF, MYO1B
Column: 12014_2022_9341_MOESM7_ESM.xlsx-Additional_file_7_Table_S6-Unnamed_4

Genes (105): PRDX4, THYN1, NUCB2, GFPT1, SUMF2, UPF1, TES, TNC, PPIL1, PPP1R12A, IGF2R, GOLGA3, PRKDC, SRSF1, SNRNP200, CKAP5, SF3B1, MYOF, HNRNPUL1, TJP1, COTL1, XPO1, TPR, MAT2B, SWAP70, EHD1, LAMC2, UNC45A, EFTUD2, PALLD, RAD50, GCN1, NPLOC4, EIF2S2, LARS1, SMC1A, PAK2, MYDGF, SNX2, ARPC1B, COPE, LRRC59, UGGT1, AP2A2, MTDH, TPP2, APEX1, RPL4, HCFC1, UBE2I, CNPY2, ERAP1, TARS1, GOLGB1, STAT1, SMC3, LRP1, COPB1, PACSIN2, KLC1, SEC24C, LMAN1, PSMB9, DNAJC3, ADAR, NPC2, HYOU1, VPS35, HDLBP, DNAJB11, GALNT2, EML4, GART, CAD, EIF3L, SDF2L1, PTK7, PLOD1, MANF, S100A13, OAT, ACBD3, GLG1, PFDN2, LTBP2, SEC23A, TXNDC5, SF3B3, COPA, LGALS3BP, MX1, MACF1, MYH10, COPG1, COPB2, RPL5, LMAN2, CARS1, RRBP1, THBS2, ARHGAP1, SDCBP, AARS1, CLINT1, BPNT1
Column: 12014_2022_9341_MOESM10_ESM.xlsx-Additional_file_10_Table_S9-Additional_file_10_Table_S9
Caption: [9] and the Normal Saliva Proteome database (https://salivaryproteome.nidcr.nih.gov/) (Additional file 9: Table S8). Importantly, **10**  Additional file 10: Table S9.106 Common Proteins in "Tumor vs NATs OSCC and HNSCC Cell line Secrotome" vs "salivary proteome healthy vs. OSCC dataset by Chu et al. [8], human salivary proteome by Sivadasan et al. [9] and normal salivary proteome dataset (https://salivaryproteome.nidcr.nih.gov/)."

Genes (1480): ELANE, KPNA4, TACSTD2, LAMP2, GPX1, HNRNPD, CAPNS1, AFM, KLKB1, PSME1, FUT3, FGA, CEACAM5, DSG1, LAMP1, CST1, AGT, ACTR3, ERP29, GC, HSD17B10, BANF1, DYNLL1, ARF4, ATL3, ALOX12, HNRNPU, TIMP2, GLRX, JMJD7, SCGB3A1, HBD, FEN1, MANF, SFN, SFPQ, ADA2, MMP8, GGH, DNAJB11, PSMD9, CTSC, CAMP, SEC22B, NME2, CNPY3, DDRGK1, PSMD14, CAP1, OLFM4, ARFGEF1, HSP90AA1, HSPD1, STX7, RAB25, SNRNP200, IDI1, HINT1, RPL12, ORM1, H1-0, ALDOA, CAMK2G, EPRS1, TOLLIP, H2BC12, RPN1, NIBAN2, PDCD5, IGLL5, CD5L, NUDT3, MSN, TPD52L2, GAPDH, PSMB8, LYPLA2, HK3, NADSYN1, FGB, KLK6, HSPA1A, TMED9, PRPS2, SRSF1, CARHSP1, UGGT1, ECH1, CD177, AHCYL1, VIM, HUWE1, SPINT1, SSBP1, S100A2, GSTP1, AKR1B10, SULT1A1, S100A11, F11R, RTRAF, APOB, IMPA1, UBA1, CTSD, H3-3A, PLBD2, RAB32, CLIC1, FABP5, B4GALT1, OGDH, CUL2, NUCB1, ALDH4A1, STK26, MYO1D, ACAT2, SCEL, ELOC, PDCD10, SERPINF1, ATP6V0D1, AK2, RCC2, PLS1, MUC5B, SND1, SERPINI1, NADK, RELCH, RPL18, RAB14, CKB, GSTM1, RAB5C, NDRG2, TARDBP, H4C1, HYOU1, SPINK5, CASP14, KIF5B, ALDOC, CAST, TGM1, ATG3, CAPRIN1, FLNB, GNAI3, IL18, NPC2, ROCK1, ACOX1, HNRNPM, HK1, PPIB, HSPB1, COXFA4L3, PFDN2, CALM1, TXNDC5, PEBP1, DNAJB1, GRHPR, GDI2, RAET1L, DLST, LFNG, H1-5, RAB21, RPS6, MAN1A1, EIF3L, CDA, PDLIM1, GM2A, PSMC6, FAT2, SPINK7, PRDX2, LDHA, RAB3D, MPST, SAA1, OXCT1, EIF4A2, EPS8L1, TPI1, IARS1, LAMA3, HNRNPH1, LXN, CTSB, BASP1, KLK1, HNRNPF, CAPN2, CYRIB, MYL12A, EWSR1, LGALSL, PPP2CA, CSK, RHOA, HADHA, RNPEP, CCT3, P4HB, CP, PADI1, RPN2, HNRNPUL1, C5, CERT1, FOLR1, PRSS27, ORM2, CAPZA2, ANXA1, SPTBN1, ANP32B, CHI3L1, MYH9, ASS1, FAM3B, HSD17B4, CYB5R2, HRAS, SERPINB5, CALU, LARS1, ENSA, RAB10, RPL11, ELMO2, HNRNPC, RPL15, TSNAX, IKBKB, MTAP, RPS3, LGALS3, MVP, RPLP2, HSP90AB1, PSMA6, CTBS, PSMB7, VSNL1, NIT2, OS9, COL3A1, CLIC3, HCK, ATP2A2, AZU1, KPNB1, APOC1, PRKCD, EIF3B, GMIP, CSNK1A1, MACROH2A1, OAF, TXNDC17, GLRX3, SERPINB10, DAZAP1, TXNRD1, PLXNB2, C8B, NSFL1C, MUC16, TP53I3, ADK, RAB6A, PIP, PRDX6, COPG1, COL6A2, HP, NMT1, HEXA, PAICS, PSAP, RARRES1, TUBB4B, HSPA13, MAT2A, CREG1, GNS, RAB5B, GCA, DDX3X, MANBA, SIL1, HSP90B1, AP2A1, AP1B1, WFDC2, SKAP2, CHID1, CPA4, GLUD1, PDCD6IP, BST1, ANXA4, SH3BGRL3, PPA1, PLP2, ST13, BAG5, ITGB2, CORO1A, EIF4A1, DSTN, PADI4, RPLP0, RPL18A, GNB2, ACADVL, SEC31A, SERPINB4, PLEKHO2, MAN2B1, PLOD1, PSMB9, CORO1C, SERPINA1, FNTB, CA6, EIF2S2, TOM1, LAMB2, HLA-C, TARS1, SKIC8, SH3KBP1, LCN2, LTF, VCP, PDIA4, VPS4B, GAA, ECHS1, FURIN, ALDH7A1, ACTC1, HRG, ME1, EIF3H, RPS10, FLOT1, HEBP2, PLBD1, RPS4X, RBP4, PSAT1, SPTBN2, ATP5F1B, COL6A3, CCT5, PGK1, VASN, IL36RN, ARF3, PLCD1, CYP4F3, SQOR, DBI, FKBP2, HP1BP3, RNASE2, FCGBP, CAPN1, PFN1, SBSN, C2, ARHGEF1, HSPA4, PGLYRP1, CFL1, TLN1, SERPING1, AGR2, ARHGAP1, PSMB5, CANX, SERPINA3, TOMM70, RPSA, S100A7A, KNG1, IQGAP2, RAB8B, FAM114A1, CRNN, MDK, TUBB6, FKBP1A, LRRFIP1, CAPNS2, EIF6, FOLH1, PHGDH, CAB39L, TJP1, SMS, RACK1, EPX, PTPN12, HNRNPA3, RAN, ALDH1A1, NDUFS1, PAK2, PYGB, C7, A2ML1, PSMB6, DNAJC8, ARL8A, SUN2, SNRPE, NCK2, PARK7, NCSTN, FCN1, ICAM3, SERBP1, GALNT6, EZR, PAM, POR, LRBA, HSPH1, CS, SCGB2A1, TIMM13, HNRNPA1, RAC1, ACTR2, MGLL, CTNND1, AFDN, EIF2S3, ATP6V1A, CCDC88B, DHRS1, VSIG10L, DNASE2, GLB1, VAT1, RPS19, APOBR, PITPNB, RPL32, MAN2A1, XPO1, BLVRB, PLS3, FGD3, USP7, HBG1, CCT8, TMPO, CDH1, RDX, RAC2, ENO1, B2M, KARS1, RNH1, NT5C2, VDAC2, TUFM, NUCB2, RHOG, FMNL1, DIAPH1, GALT, RPL34, ANP32A, GSTK1, GNPTG, EIF4G1, GDPD3, CYCS, AMPD3, PGLS, PLA2G4B, GOT1, SELENOP, TJP2, DEFA1, IVL, GMFG, PGM1, NCKAP1, TRIM25, PPL, AKAP13, A2M, ALAD, ARPC4, HSPA8, PFDN4, TXN, PSMD11, NCF4, ITIH3, CYFIP1, ASAH1, ETF1, COTL1, GFPT1, DDX1, EEA1, DCXR, CTNNBIP1, CAND1, DCPS, ITIH1, S100A16, AARS1, ATP6V1B2, APOH, TCN1, CHAD, PPP1R14B, C6orf58, ACTN4, GOT2, STAT1, NRBP1, TRIM29, NCF1, EVPL, WIPF1, EEF1A1, DMKN, BLVRA, C1QBP, RAB2A, YWHAH, ARL6IP5, RPS17, RPS23, PRKAR1A, CANT1, PSMD1, ATP5F1D, ITIH2, PSMD12, EIF4H, MX1, PRDX4, GOLM1, JUP, USP15, ADPRS, UBA6, HTRA1, FES, SMR3B, CPQ, PIGR, SH3BGRL2, DDX39B, AHSA1, COX5B, DNM1L, ASL, IL36A, EML2, USP9X, FBP1, HNRNPA2B1, EPHA2, TPD52, CPPED1, MSRA, RAD23B, EEF1G, UBC, HARS1, AKR1C1, PDLIM2, FSTL1, FN1, LTA4H, ERO1A, SEPHS1, CALR, VARS1, PSMC4, UGDH, GRK2, RPS14, EIF4B, ENPP3, KLK11, TRIP10, FABP4, NUMA1, PSMC1, ABHD14B, LSM2, AHNAK2, SLC4A1, ESD, SLK, UBLCP1, MAP2K1, LASP1, AGA, PDIA6, RPS12, CALML3, AP2B1, DDB1, SMARCC2, MUC7, APMAP, ATP6AP1, IL36G, RPL10A, PLCB2, AHSG, NIBAN1, MYO1G, ZG16B, GCN1, HMGB2, ENOPH1, SPRR3, BKGD, S100A4, C9, CTSH, SH3GLB2, OTUB1, SPARCL1, AIMP1, SAMD9, RPL23A, GLIPR2, FMOD, PAFAH1B2, ABI1, FCGR3A, HNRNPUL2, CST6, PFKL, RETN, PSMA2, DLAT, PTX3, NAPA, RNASE4, FAM25A, CUTA, CPD, PSMD7, GSR, CES2, STMN1, MYDGF, NDRG1, ETHE1, CST3, MAPRE1, ALDH2, CFB, PPCS, FAM3D, CST5, CBR3, CDC37, RO60, APBB1IP, PSMA4, AHCY, POF1B, C4B, ALOX5, TNPO3, LMNB2, PSMA5, BID, XRCC6, HSPA4L, PSMB4, GYG1, VTN, PLTP, TBCA, H6PD, PRKCSH, AMY2B, FOLR3, B4GAT1, ITLN1, PRSS22, CLN5, ACTR1A, FAM3C, TKFC, FERMT3, RPS13, CEACAM1, PSMD5, LRRC59, COPA, HLA-DRA, H3C15, TTLL12, B3GNT3, TNPO1, STAT3, STAU1, SNRPD1, AKR1A1, AKR1B1, TOM1L2, RPS2, PSMB1, PRKACA, CD44, GBP6, ALYREF, PDXK, POSTN, PIK3CD, EIF4E, GNB1, MIF, PSME2, CLU, SOD1, CRLF3, SPRR1A, APOE, IDH1, COMT, MUC1, HADHB, NSF, GALNT3, COPG2, PRCP, HDGF, HBB, NARS1, CRYZ, PITHD1, A1BG, EIF3I, NAMPT, ACO1, RP2, MELTF, VCL, FASN, OLA1, UGP2, QDPR, SPTLC1, PPP2R1A, ATP6V1H, HNRNPL, IMPDH1, CST2, SAA4, UBE2V1, UQCRC1, NSDHL, MAP4, FLII, UFC1, VDAC1, IFIT1, TMSB4X, TMOD3, BLMH, GLTP, NAGLU, UBE2V2, ADD3, ATP5F1C, RAB27A, RPS3A, CASP1, RPIA, MDH1, GALNT7, MNDA, ACTB, KLK14, USO1, IST1, PREP, FH, AK1, BPI, ERLIN1, THEMIS2, CNN3, GRN, ARCN1, EIF5A, ERAP1, PMVK, CHI3L2, FNTA, PROM1, CES1, CCT4, COL14A1, STIP1, CD59, MYH1, AHNAK, HPX, WASF2, VWF, SMC1A, UNC13D, DSC3, ADIRF, SELL, NENF, RBMX, RPL6, RSU1, PLG, PDCD6, GP2, TIMP1, HAGH, NCF2, RAB18, HCLS1, YWHAG, TGFBI, ATRN, VPS35, GMDS, ETFA, MME, ATP6V1E1, SKP1, ILK, ARPC2, HSPA9, EEF1D, NUDT5, PSMA7, PADI2, GIMAP4, CPNE3, MYO1F, NUTF2, SERPIND1, BPIFB1, SCIN, LAP3, CAT, CLCA4, RAB35, RPL23, RAP1GDS1, STIM1, VPS29, GSTM3, LRSAM1, RPS16, GMPPA, CAD, LPO, SCGB1D1, ECM1, CALML5, PGM2, MGAM, MCTS1, SEC23A, GPX3, APP, OSTF1, SCRN1, SNX2, NBEAL2, PRDX5, CTSS, ANKRD13A, MYO1C, S100A14, PRKDC, MAPK14, RAB1A, NUDT2, CTNNA1, TPPP3, CUL3, MEAK7, SERPINB3, DDOST, LMAN2, PRDX1, LRPPRC, PTGES3, TPT1, STXBP2, KRTDAP, DPY30, COPS4, PRR27, SYNCRIP, XPNPEP1, ANXA5, BPNT1, CNPY2, CTSG, PSMC2, DPP3, CD55, PFKP, CDC42, PPP1R12A, ARG1, EIF4G2, PSMD3, SH3BP1, TTC22, DYNLL2, GANAB, APCS, PTPRS, CCT2, AMY1A, LAMB3, CLIC4, PHB1, CTSF, UPF1, ANXA6, GSS, GET3, S100A10, NCCRP1, SCP2, ACTN1, PTBP1, SERPINB9, ARHGDIA, ATP6AP2, PPP1CB, ALDH16A1, PROS1, IMPDH2, CSE1L, PLCG2, CLTC, CCT7, UBE2N, PLIN3, CALB2, CBR1, MPO, PPP2R5A, TKT, EIF3E, GDI1, SIRPA, ZYX, S100A9, GFUS, SPRR1B, PPT1, SPRR2F, PPM1F, KHDRBS1, ERP44, NEDD8, PTGR1, USP5, YWHAQ, TBCB, GSTO1, RARS1, EHD1, LMO7, RPL8, GLG1, IGLL1, UBA3, PSMC3, USP14, SCGB1A1, YWHAZ, COPB1, MAPK3, CORO7, RPL5, ARPC5, GMFB, GLUL, MAB21L4, EIF3D, DOP1B, UBE2L3, GID8, NHERF1, RAB11FIP1, FDPS, DYSF, EPHX1, PAFAH1B1, SOD2, GAK, BPIFA2, DMBT1, PRXL2A, PCBP2, CBX3, CRYAB, SLPI, BAIAP2, RPL13, CASP3, FUCA1, EEF1B2, GBE1, GLO1, PPP4R1, LUM, CFI, SERPINF2, RALB, RPS25, CCT6A, SERPINB6, PGLYRP2, RAB11A, RRBP1, DECR1, PTPA, CROT, PPIC, FLG, PPME1, MAN2C1, NAGK, TMEM132A, CDSN, NAP1L4, BAX, TMPRSS11E, CPN2, SELENBP1, PKM, PDLIM5, REXO2, ILF2, S100P, EML3, TWF2, LMAN1, EML4, H2AC20, SPRR2D, LGMN, NUCLEOLIN, RNASET2, DPP7, DCUN1D1, CA1, EFHD2, DAG1, RPS11, SULT2B1, DCTN1, RPL3, ACP3, LCP1, EEF2, MDH2, CAPG, DDT, ATP6V1G1, GRB2, TUBB, CTNNB1, CARS1, CPNE1, CNN2, NAPRT, PRTN3, LGALS7, ATP1A1, HPRT1, KHSRP, CHIT1, KLK13, PLEC, HSD17B12, TYMP, C8G, ENDOD1, COX4I1, SNX6, SERPINA6, APOA1, ANXA2, CTSZ, C3, ACTR1B, PPP6C, ARHGAP9, GNPDA1, GLOD4, PLPBP, DPYD, S100A12, SRI, APPL1, AZGP1, FGR, IL1RN, C4BPA, PI3, ACAT1, ITGAM, LMNB1, FUT6, MYL6, F2, DSG2, LSM8, DIAPH2, GMPPB, GNAS, RPL17, ARPC3, LAMC1, CRISP3, LYZ, ELOB, ARHGAP45, CRABP2, MAP2K3, HMOX1, PPM1B, STK10, LYPD3, H3C1, H1-2, WARS1, GATD3, NQO1, GGCT, LRG1, COL6A1, IDH2, APOA4, LSP1, EIF3C, DLD, DENR, RPL7, ACAA1, MMP9, TPM3, DHRS7, CGREF1, LMNA, FCGR3B, SERPINC1, ACAP1, THOP1, CLIP1, WDR1, GPLD1, EPS8L2, SERPINB2, LHPP, PCMT1, PRSS8, C1R, QPCT, PPIA, MSLN, CSTA, HSPA5, ADD1, GPD2, VPS25, DHX9, MYO6, PPA2, GSN, AKTIP, TSN, EPPK1, PTPRC, EIF5B, PSMC5, HMGB3, NQO2, TUBA4A, FKBP4, RPE, LCN1, CKAP4, HBA1, STX12, ACSL1, FLNA, CD109, PNP, TMPRSS11D, BPIFA1, NLRC4, PON1, SH3BGRL, VPS26A, LDHB, ADI1, SDCBP2, G6PD, SIAE, GPI, GNAI2, ANXA11, CAPZB, STAM, XRCC5, RPL24, CTSA, RPS7, DOCK2, MARCKS, APRT, AIF1L, STRAP, SYNE1, DDX17, DSC2, CHP1, RPL4, EIF3F, MGP, CST4, ANXA7, RPL14, DNPH1, NANS, FGG, SLC25A5, GALE, NACA, EIF5, FARSA, ARF6, PPP2R2A, HSPE1, APOD, RPL10, ACLY, NAXE, CSTB, MYH14, C8A, PRELP, INPP1, IQGAP1, RAB1B, CFH, SCRN2, TMX4, TF, WAS, ANPEP, FUBP1, ADA, BIN2, GIPC1, RAB7A, CAB39, RPL7A, TPP1, SERPINA7, TGM3, MEMO1, GPC1, TUBA1C, MUC4, EIF2S1, LGALS3BP, TMED2, RPL22, AKR7A2, GSTA1, HOPX, MUC5AC, ECI1, ETFB, SERPINB13, CNDP2, RAP1B, SH3GL1, NT5C3A, DNM2, PTPN6, YWHAB, PGAM1, THBS1, MGAT1, EGF, ANXA3, DYNC1H1, NME1, S100A6, PSMD8, GSTM2, RPS5, SERPINA5, SLC2A3, CMPK1, TMED10, C16orf89, TFF3, PDIA3, EVI2B, SFRP1, CRKL, QSOX1, SYTL1, SERPINB1, FAH, CA2, ACAP2, ATP6V1D, C5AR1, DCTN2, PSMB2, DNAJC3, VNN2, PPIF, LYPLA1, PKP1, PLEK, NDUFS3, CLC, KTN1, OLR1, ANXA9, ATP5F1A, RPS9, DBNL, DPP4, FSCN1, MYO18A, TALDO1, ADSS2, BPIFB2, ATIC, BAG3, NPEPPS, HNRNPAB, ALDH3A1, PTPRJ, AGL, RPL9, PKP3, FLOT2, ISOC1, ITIH4, S100A7, PYCARD, IGFALS, PSMD6, TAGLN2, OXSR1, DSG3, GART, SDF4, DDAH2, PTGDS, SOD3, PSMB3, JCHAIN, PCBP1, GUSB, IGBP1, PA2G4, NIF3L1, STOM, LYN, APEH, ASPH, TWF1, FUCA2, PABPC1, PPP1CA, IPO5, AMBP, ALDH3A2, TPM4, SPTAN1, PHB2, GALNS, PSMD13, IL6ST, CKMT1A, CD14, TTC12, PGD, CYBB, HNRNPK, UQCRH, APOA2, RPS28, PSMA1, PYGL, ENDOU, RCN1, MTHFD1, GLA, EXOC5, ALDH9A1, PITPNA, CAPZA1, ARPC1B, ARPC1A, BRK1, YWHAE, ALB, PSMA3, ZNF185, GCNT3, RAP2C, ADH7, SERPINB12, HMGB1, S100A8, KLK10, PRKAR2A, ARHGDIB, SSB, SPRR2E, VASP, ILF3, STK4, RYR2, UBR4, HEXB, APEX1, EIF3A, PPP3CA, HPR, ARSA, CPE, EPHX2, TMPRSS11A, ADH5, ANXA8, KCNAB2, TTR, PSMD2, PEPD, TCP1, FNBP1, DSP, CTSL, ATP6V1F, HDHD2, SCGB1D2
Column: 12014_2022_9341_MOESM9_ESM.xlsx-Saliva_dataset_details-Unnamed_1
Caption: < 0.01; > 2 upregulated that are likely to be secreted (identified in all **9**)  Additional file 9: Table S8.Public proteomics datasets; salivary proteome healthy vs. OSCC dataset by Chu et al. [8], human salivary proteome by Sivadasan et al. [9] and Normal Saliva Proteome database (https://salivaryproteome.nidcr.nih.gov/)

Genes (114): PIK3R4, MAP2K2, MAPK1, PRKCB, MAP2K1, RPS6KA4, VRK1, OXSR1, TTN, CASK, ABR, CAMK2A, CERT1, PDK1, AKT1, NEK7, DDR1, CSNK2A1, IGF1R, PRKCD, CDK5, STK39, EGFR, RPS6KA3, SCYL1, BLVRA, LYN, PKN1, STK24, PAK2, IRAK4, TRIO, ROCK2, NME1, PHKG1, CDK12, PRP4K, PDK3, CAMK2G, SMG1, IKBKB, PRKDC, SBK2, JAK1, MTOR, MAP2K3, SRPK2, PDK4, PRKCH, CAMK1D, YES1, ZAP70, PRKACB, BMP2K, FGR, MAPKAPK3, PRKAA1, OBSCN, MAP3K7, EIF2AK2, CDK2, RIPK1, ATM, NME3, PRKCI, MAP3K20, CDC42BPB, MYLK2, MYLK3, BAZ1B, HCK, BTK, COQ8A, STK17B, PTK7, GSK3B, PAK1, SYK, CDK6, SPEG, TBK1, AAK1, GTF2F1, TRIM28, MAPK13, MYLK, CSNK2A2, PDK2, CAMK2B, MAPK14, CDK1, MAPK15, SLK, STK4, SCYL2, NRBP1, ROCK1, TRIM33, BCKDK, NEK9, STK10, EPHB3, CAMK2D, PRKD2, PDGFRB, MARK2, ILK, GAK, PTK2, MAST4, STK38, MINK1, PRKG1, LCK
Column: 12014_2022_9341_MOESM2_ESM.xlsx-OSCC_tissue_vs_NAT-Unnamed_3
Caption: ensured that equal protein amounts were loaded on the gels (Additional file 1: Fig. S**2**)  Additional file 2: Table S1. List of 5123 identified proteins tumors compared to NAT of OSCC patients

Genes (100): SMG1, DDR1, RIPK2, NME3, NRBP1, EPHB4, PAK2, LIMK2, PRKACB, ACVR1B, BCR, CDK9, FGFR4, VRK1, CDK6, CHEK2, FGFR2, PAK4, PAK1, BRD2, STK24, SCYL1, EPHA1, MYLK, STK3, NME7, CIT, CERT1, SIK3, PIK3R4, PAN3, TRIO, NEK9, STK38, SLK, STK26, GTF2F1, GSK3B, YES1, MAP2K2, ABR, EEF2K, STK10, MAPKAPK2, PBK, MAP2K1, IGF1R, FJX1, BLVRA, TRRAP, EPHA4, PTK7, OXSR1, GRK6, CDK2, EIF2AK2, ROCK2, ILK, TRIM33, PKN2, MAPK13, CSNK2A1, BUB1B, ERBB2, RPS6KA1, EPHB3, CDK12, NME6, MTOR, CDK4, PRKCI, TRIM28, NME1, PRKAA1, MAPK15, PRKDC, TYRO3, MAPK1, POMK, MAP2K3, CASK, AAK1, ROCK1, STK39, FAM20B, PRP4K, AKT1, TTN, MERTK, AXL, GSK3A, MAPK14, CSNK2A2, ERN1, SRPK1, EPHA2, MKNK1, EIF2AK4, PTK2, IRAK2
Column: 12014_2022_9341_MOESM5_ESM.xlsx-HNSCC_Cell_line_Secretome_data-Kinase_Names
Caption: A total of 4472 cancer cell secretome proteins were identified (Additional file **5**)  Additional file 5: Table S4. List of 4472 identified proteins secretomes of HNSCC cell lines

Genes (25): SMC1A, COTL1, PLOD1, NUCB2, RPL5, LMAN1, RRBP1, CAD, PPP1R12A, LGALS3BP, GLG1, ARPC1B, PRDX4, NPC2, PRKDC, ERAP1, COPB1, AARS1, TARS1, EML4, GFPT1, TJP1, HYOU1, DNAJC3, STAT1
Column: 12014_2022_Article_9341.nxml--Gene_symbol
Caption: Table 3. These TFs were previously reported to be upregulated in oral cancer [33–36] [37–**4**]  List of 25 OSCC tumor prediction biomarker candidate proteins (p < 0.01, FC > 2), and their detection in HNSCC cell line Secretomes and public saliva datasetsAARSARPC1BCADCOPB1COTL1DNAJC3EML4ERAP1GFPT1GLG1HYOU1LGALS3BPLMAN1NPC2NUCB2PLOD1PPP1R12APRDX4PRKDCRPL5RRBP1SMC1ASTAT1TARSTJP1

Genes (190): DNAJC3, CAD, GLG1, LSP1, EIF3L, SCAMP3, PSMB9, HP1BP3, STXBP2, ARHGAP1, THYN1, FKBP10, TXNDC5, SPCS1, PPP1R18, PDIA5, HCFC1, SF3B1, EHD1, BPNT1, COLGALT1, RPL4, STIM1, ARPC1B, MYDGF, SUMF2, ADAR, DGKA, XPO1, UNC45A, GOLGB1, AGPS, SDF2L1, PNPT1, SRSF9, NOP58, MOGS, KIAA1217, TJP1, ALDH18A1, MYO1G, M6PR, PYCR1, SMC3, SF3B3, TARS1, LARS1, EFTUD2, EML4, SDCBP, SCAMP1, EPB41L3, VPS35, EIF2S2, AGR2, SQOR, ATXN10, NUCB2, COTL1, TAP2, MYO1B, HCLS1, AP2A2, STT3A, SEC23IP, SEC23A, ACBD3, OAT, EIF2AK2, IKBIP, ALPL, COPE, NPLOC4, VCAN, COPB2, GMPPB, MANF, GCN1, PTK7, TMEM165, CCDC47, EVL, RAD50, RPL5, CARS1, P3H1, DNAJB11, TPP2, PALLD, PTPRC, SRPRA, LMAN2, PAK2, SERPINB9, UPF1, HNRNPUL1, PRDX4, TNC, PLOD1, MX1, MAT2B, SEC24D, PPP1R12A, MRC2, SMC1A, ERAP1, KLC1, NPC2, SEC23B, IGF2R, PLSCR1, P4HA1, RCN3, FERMT3, STAT1, SEC13, TFG, CRTAP, MYH10, CKAP5, MZB1, SNRNP200, PTPN6, SURF4, LAMC2, GFPT1, COPA, TPR, MACF1, ALDH1L2, TM9SF3, SEC16A, TM9SF2, MTDH, LRRC59, SRSF1, PRPF8, FBLIM1, PACSIN2, LMAN1, STAB1, SRRT, RPS27, MUC5B, SEC24C, PFDN2, GART, HYOU1, SEC11C, RCC1, OAS2, FKBP11, COPG1, LGALS3BP, PPIL1, THBS2, SEPTIN6, PECAM1, UBE2I, FAP, GALNT2, SWAP70, PTPN1, COPB1, GOLGA3, SNX2, LAMTOR3, RAB35, HDLBP, SRP72, MYOF, S100A13, CLINT1, UGGT1, FBL, APEX1, IQGAP2, TM9SF4, RFTN1, LTBP2, IFI16, CD38, MXRA7, PRKDC, ITGA3, RECQL, AARS1, PARP1, TES, CNPY2
Column: 12014_2022_9341_MOESM3_ESM.xlsx-OSCC_tissue_Up_regulated_0_01-Additional_file_3_Table_S2
Caption: differential analysis. A total of 205 upregulated proteins and 94 downregulated proteins (Additional file **3**)  Additional file 3: Table S2. List of differentially up and down regulated Proteins (P<0.01, 2-fold up/down) in tumors compared to NAT of OSCC patients

Genes (191): GOLGB1, UPF1, COPB1, XPO1, PYCR1, COPE, LRRC59, PALLD, PNPT1, SRSF1, HCFC1, GART, LMAN1, SRP72, SRSF9, SDF2L1, FKBP11, SNX2, TXNDC5, ERAP1, LAMC2, MOGS, RCN3, NUCB2, GMPPB, GLG1, SEC13, FKBP10, SEC23IP, PRKDC, TARS1, ACBD3, CKAP5, RECQL, HYOU1, LMAN2, UNC45A, COPB2, AGPS, PAK2, UBE2I, MX1, P4HA1, M6PR, MUC5B, GCN1, RFTN1, GFPT1, HDLBP, PARP1, COPA, TMEM165, LGALS3BP, SEC16A, SPCS1, QARS1, CLINT1, LTBP2, SEC11C, ARHGAP1, PPP1R18, SWAP70, SRRT, APEX1, GOLGA3, LSP1, TJP1, RPL4, COTL1, TAP2, MANF, MYH10, KIAA1217, EPB41L3, ALDH1L2, IGF2R, STAT1, EFTUD2, SNRNP200, TFG, IQGAP2, MXRA7, PSMB9, BPNT1, PFDN2, TM9SF3, SF3B3, ITGA3, HP1BP3, PLSCR1, SEC23A, ALDH18A1, OAS2, HCLS1, LARS1, OAT, ARPC1B, PPIL1, HNRNPUL1, UGGT1, EIF3L, SF3B1, P3H1, RPL5, RCC1, STIM1, PTPN1, EIF2S2, TPP2, DNAJC3, SERPINB9, SCAMP3, MACF1, PACSIN2, STAB1, TPR, RPS27, EVL, SMC3, RAD50, CCDC47, EHD1, STXBP2, NPC2, PLOD1, VPS35, VCAN, SEC24C, AP2A2, TES, MYO1G, ADAR, EML4, SCAMP1, ALPL, S100A13, TM9SF4, TNC, STT3A, ATXN10, MZB1, FAP, COLGALT1, PPP1R12A, MYOF, MAT2B, PTPN6, RAB35, PTK7, MRC2, DGKA, AARS1, PECAM1, SURF4, MTDH, SMC1A, CNPY2, LAMTOR3, DNAJB11, THBS2, IFI16, SUMF2, CRTAP, SEC23B, TM9SF2, THYN1, PDIA5, AGR2, NOP58, SEPTIN6, MYDGF, SQOR, EIF2AK2, CARS1, COPG1, SEC24D, FERMT3, IKBIP, FBLIM1, SDCBP, PRDX4, NPLOC4, PRPF8, CD38, GALNT2, FBL, PTPRC, MYO1B, SRPRA, CAD, KLC1
Column: 12014_2022_9341_MOESM3_ESM.xlsx-OSCC_tissue_Up_regulated_0_01-Unnamed_2

Genes (203): NUCB2, MAT2B, AARS1, MX1, HP1BP3, TXNDC5, PLOD1, SURF4, MYDGF, BPNT1, SMC3, LRP1, UNC45A, LTBP2, TNC, EIF3L, SRSF1, PAK2, LAMTOR3, CCDC47, MACF1, FBLIM1, STT3A, TES, TARS1, TAP2, VCAN, PTPN6, MUC5B, DGKA, PALLD, SRSF9, LSP1, DNAJB11, PDIA5, GOLGA3, MZB1, PRKDC, PARP1, IFI16, S100A13, PRPF8, NPC2, PACSIN2, EHD1, SEC61A1, P3H1, UBE2I, FBL, CORO7, COPG1, PTK7, ITGA3, CD38, MOGS, MTDH, SDCBP, CNPY2, SMARCA5, AGPS, EFTUD2, FKBP11, GART, TPP2, APEX1, TM9SF2, SEC23A, SEC23B, MYH10, LGALS3BP, ATXN10, COPA, CLINT1, GOLGB1, EIF2AK2, PECAM1, GCN1, MXRA7, LARS1, SDF2L1, SWAP70, TPR, HCLS1, AP3M1, TFRC, PRDX4, THBS2, NPLOC4, RCN3, RANBP2, RCC1, SEC23IP, RPL4, UGGT1, ERAP1, TUBG1, CKAP5, IQGAP2, ARHGAP1, SEC24C, TFG, TMEM165, ALPL, SLC25A22, TM9SF3, RAD50, PYCR1, RFTN1, MANF, IGF2R, HYOU1, COPB1, HCFC1, PPP1R12A, FAP, COPB2, STXBP2, PPP1R18, GFPT1, TM9SF4, SRP72, PSMB9, GMPPB, SF3B3, SQOR, ACBD3, OAS2, GALNT2, SEC16A, HDLBP, KLC1, SMC1A, FKBP10, FERMT3, STAT1, TJP1, SUMF2, RRBP1, GLG1, VPS35, EVL, COPE, RAB35, MYO1B, RBM39, SEC13, M6PR, XPO1, UPF1, ADAR, SRPRA, ALDH1L2, OAT, AP2A2, SF3B1, NOP58, COTL1, CRTAP, COLGALT1, SNRNP200, P4HA1, PNPT1, EIF2S2, LMAN2, MRC2, SRRT, DNAJC3, PTPN1, ALDH18A1, THYN1, ARPC1B, SEC11C, PFDN2, RPL5, PLSCR1, LRRC59, STIM1, STAB1, SERPINB9, ZC3HAV1, AGR2, MYO1G, SNX2, FOLR2, EPB41L3, SPCS1, HNRNPUL1, KIAA1217, IKBIP, EML4, LAMC2, PPIL1, SCAMP1, SCAMP3, CARS1, LMAN1, RPS27, CAD, PTPRC, SEC24D, RECQL, MYOF, CSK
Column: 12014_2022_9341_MOESM3_ESM.xlsx-Up_regulated_Proteins-Additional_file_3_Table_S2

Genes (204): P3H1, CRTAP, LSP1, LMAN1, FBL, AGPS, M6PR, SEC11C, LRP1, TPP2, EHD1, EIF2AK2, GART, SQOR, CAD, SWAP70, CKAP5, SEC24C, RAB35, TES, SMARCA5, ATXN10, RFTN1, FERMT3, EIF3L, VPS35, PLSCR1, PPP1R18, PALLD, APEX1, UNC45A, SMC1A, RRBP1, MX1, SRPRA, SEC23IP, CCDC47, PRPF8, GALNT2, DGKA, STXBP2, ERAP1, PFDN2, RCC1, IGF2R, IFI16, ALDH1L2, XPO1, KLC1, LMAN2, SRRT, EML4, PTK7, FKBP10, ALDH18A1, AP2A2, CNPY2, SLC25A22, ACBD3, STIM1, SRP72, THYN1, ADAR, TJP1, IKBIP, SCAMP1, CORO7, SNRNP200, TFRC, CD38, ITGA3, RAD50, STAT1, DNAJC3, COPB2, RCN3, RPS27, PTPN6, UBE2I, SF3B3, MOGS, GMPPB, TXNDC5, TUBG1, PDIA5, CLINT1, MYO1B, MZB1, HP1BP3, SRSF9, COPB1, CSK, SEC23A, LGALS3BP, NPC2, PRKDC, HDLBP, UPF1, MUC5B, COLGALT1, PAK2, COPA, ARHGAP1, SDF2L1, THBS2, PSMB9, MAT2B, FOLR2, PYCR1, PTPRC, HCFC1, TM9SF3, SEC13, SNX2, SMC3, S100A13, PNPT1, GFPT1, SF3B1, FKBP11, ARPC1B, RPL4, OAS2, EVL, UGGT1, MTDH, MRC2, BPNT1, TFG, LAMC2, ALPL, NOP58, SERPINB9, GOLGA3, EFTUD2, IQGAP2, EPB41L3, MYO1G, LAMTOR3, PPIL1, HNRNPUL1, PRDX4, PACSIN2, MYDGF, SUMF2, OAT, STAB1, LTBP2, MXRA7, FAP, PARP1, LARS1, RPL5, PTPN1, HCLS1, PPP1R12A, SPCS1, RECQL, SEC23B, CARS1, NPLOC4, RANBP2, TM9SF4, GCN1, NUCB2, SEPTIN6, EIF2S2, HYOU1, AP3M1, KIAA1217, SDCBP, TMEM165, MACF1, FBLIM1, PECAM1, MANF, TPR, STT3A, VCAN, DNAJB11, MYOF, AGR2, SCAMP3, SRSF1, GLG1, TNC, P4HA1, COTL1, SEC16A, RBM39, TAP2, PLOD1, COPG1, SURF4, SEC61A1, LRRC59, GOLGB1, TM9SF2, ZC3HAV1, TARS1, MYH10, AARS1, SEC24D, COPE
Column: 12014_2022_9341_MOESM11_ESM.xlsx-205_up_regulated_p_0_01-Additional_file_11_Table_S10
Caption: to be secreted, either via classical or non-classical secretion mechanisms (annotated in Additional file **11**)  Additional file 11: Table S10. List of 205 differentially expressed up regulated proteins (P < 0.01) of OSCC tumor tissue vs. paired normal adjacent tissue predicted to be secreted, either via classical or non-classical secretion mechanisms and their subcellular localization

Paper: PMC8903575
